Paper: PMC4754420
Gene lists read by software from the paper's tables and supplementary files (Rummagene). Names were converted to human gene symbols, whatever the organism studied; row order is not kept.

Column: fnhum-10-00053.nxml--D
Caption: subjects while performing different VR tasks; the most representative studies are listed in Table **1**  Selected fNIRS studies about the effects of VR tasks on different cortical areasD1D7D2D3D4D5D6D8D9D10
Genes (6): CENPX, UBA7, MAB21L3, ACKR2, DIO3, DIO2
